Gene lists read by software from the paper's tables and supplementary files (Rummagene). Names were converted to human gene symbols, whatever the organism studied; row order is not kept.

Genes (15): METTL14, YTHDC1, YTHDF2, YTHDC2, YTHDF3, RBM15, FTO, HNRNPC, ALKBH5, YTHDF1, WTAP, ZC3H13, VIRMA, METTL16, METTL3
Column: atm-08-06-387.nxml--Regulaors
Caption: Spearman’s correlation test was carried out on PAAD cohort from TCGA, as shown in **Table S2**  Twenty-three pairs of significant correlation factors identified by the Spearman correlation test from PAAD cohort of TCGAPLK1LINGO4PIK3CBPALB2ZNF596ESCO2BCL11A

Paper: PMC7186697
